Paper: PMC11771216
Gene lists read by software from the paper's tables and supplementary files (Rummagene). Names were converted to human gene symbols, whatever the organism studied; row order is not kept.

Column: medicina-61-00054.nxml-Table_1-JAK_STAT
Genes (9): STAT3 JAK3 STAT1 TYK2 STAT2 JAK2 STAT4 JAK1 STAT6
